Paper: PMC6391165
Source: Rummagene, which extracts columns of genes from supplementary tables. Genes are given as human symbols even where the study used another organism, and not in the table's order.

Column: v1.xml-Table_2-Gene
Genes (10): PGPEP1L PTGIS LRP4 NOS2 IGF1 EPAS1 FLT1 NRG1 ABCA4 EDN1

Column: v1.xml-Table_3-Gene
Genes (7): IGF1R F13A1 MTHFR STAT1 NAA15 IL1B SOD3
